Source: Rummagene, which extracts columns of genes from supplementary tables. Genes are given as human symbols even where the study used another organism, and not in the table's order.

Genes (26): CDH1, CDKN1B, CTCF, PTEN, MAP3K1, PIK3R1, PIK3CA, GATA3, PTMS, GPS2, IL24, MAP2K4, RPL5, RUNX1, FOXA1, NCOR1, RB1, RPL12, AKT1, ARID1A, ZFP36L1, FBXL6, TP53, POP5, CBFB, TBX3
Column: 12920_2025_2154_MOESM11_ESM.xlsx-ST1-COSMIC

Genes (31): PTEN, CBY1, CDH1, RUNX1, CTCF, TBL1XR1, EPM2AIP1, MAP2K4, APOBEC3C, TP53, TBX3, PIK3R1, GATA3, UBL3, MAP3K1, MOS, NF1, ARID1A, IL24, FOXA1, NCOR1, EIF4A2, UFC1, DEGS1, FBXO44, PIK3CA, CASP8, GPS2, CDKN1B, AKT1, ZFP36L1
Column: 12920_2025_2154_MOESM11_ESM.xlsx-ST1-Unnamed_1; 12920_2025_2154_MOESM11_ESM.xlsx-ST2-Unnamed_1

Genes (28): HLA-B, SMAD4, GNG12, TP53, LARP4B, SMAD3, TGIF1, ARL11, KRAS, ARID1A, RPL22, FBXW7, CD58, PIK3CA, SOX9, BMPR2, BRAF, ACVR2A, APC, HNRNPL, ZFP36L2, PRRT2, SMAD2, ZBTB20, PHGR1, RNF43, B2M, PTEN
Column: 12920_2025_2154_MOESM11_ESM.xlsx-ST1-Unnamed_3

Genes (35): ATM, RPL22, SMAD3, ZBTB20, NRAS, APC, P2RY11, RNF43, TCF7L2, KRAS, CASP8, NFASC, MBD6, BCL9L, HLA-B, BMPR2, BRAF, SOX9, LARP4B, ZFP36L2, MAP2K4, PIK3CA, ARID1A, SMAD2, TP53, OR6K2, HNRNPL, GML, FBXW7, PHGR1, CD58, TGIF1, B2M, SMAD4, ACVR2A
Column: 12920_2025_2154_MOESM11_ESM.xlsx-ST1-Unnamed_4; 12920_2025_2154_MOESM11_ESM.xlsx-ST2-Unnamed_4

Genes (10): KDM5C, PBRM1, TP53, BAP1, PTEN, VHL, SNX10, CD3D, MAX, SETD2
Column: 12920_2025_2154_MOESM11_ESM.xlsx-ST1-Unnamed_6

Genes (11): ARID1A, SETD2, PCK1, TP53, LCLAT1, BAP1, PBRM1, PTEN, KDM5C, MAX, VHL
Column: 12920_2025_2154_MOESM11_ESM.xlsx-ST1-Unnamed_7; 12920_2025_2154_MOESM11_ESM.xlsx-ST2-Unnamed_7

Genes (12): BRD7, AXIN1, BAP1, CREB3L3, ALB, LZTR1, CDKN2A, KEAP1, TP53, RB1, ARID1A, CTNNB1
Column: 12920_2025_2154_MOESM11_ESM.xlsx-ST1-Unnamed_10; 12920_2025_2154_MOESM11_ESM.xlsx-ST2-Unnamed_10

Genes (13): RB1, CDKN2A, ZNF716, KEAP1, NFE2L2, TP53, PTEN, EPHA5, FBXW7, CUL3, ARID1A, FAT1, ZNF80
Column: 12920_2025_2154_MOESM11_ESM.xlsx-ST1-Unnamed_12

Genes (17): SLCO1B1, FAT1, NF1, KDM6A, RB1, TP53, COL11A1, CUL3, ACTC1, RASA1, ARHGAP33, ARID1A, CDKN2A, ZNF716, KEAP1, PTEN, NFE2L2
Column: 12920_2025_2154_MOESM11_ESM.xlsx-ST1-Unnamed_13; 12920_2025_2154_MOESM11_ESM.xlsx-ST2-Unnamed_16

Genes (16): RB1, KRAS, FERD3L, EGFR, RIMS2, KEAP1, CDKN2A, RBM10, CD163, B2M, SIRPG, SMARCA4, L1CAM, TP53, STK11, FLG
Column: 12920_2025_2154_MOESM11_ESM.xlsx-ST1-Unnamed_15

Genes (21): COL11A1, STK11, EGFR, TP53, MGA, SMARCA4, ARID1A, SMAD4, RNF125, LAX1, TCEAL5, ASCL3, KRAS, CRB1, MUC7, ATM, NF1, BRAF, RB1, RBM10, KEAP1
Column: 12920_2025_2154_MOESM11_ESM.xlsx-ST1-Unnamed_16; 12920_2025_2154_MOESM11_ESM.xlsx-ST2-Unnamed_13

Genes (6): BRCA1, CDK12, TP53, TOP2A, NF1, RB1
Column: 12920_2025_2154_MOESM11_ESM.xlsx-ST1-Unnamed_18; 12920_2025_2154_MOESM11_ESM.xlsx-ST1-Unnamed_19; 12920_2025_2154_MOESM11_ESM.xlsx-ST2-Unnamed_18; 12920_2025_2154_MOESM11_ESM.xlsx-ST2-Unnamed_19

Genes (5): TP53, CDKN2A, RNF43, KRAS, SMAD4
Column: 12920_2025_2154_MOESM11_ESM.xlsx-ST1-Unnamed_21; 12920_2025_2154_MOESM11_ESM.xlsx-ST1-Unnamed_22; 12920_2025_2154_MOESM11_ESM.xlsx-ST2-Unnamed_22

Genes (18): IQCF3, ZMYM3, TP53, ZFHX3, MLF2, PTEN, KDM6A, MAGOH, RYBP, NOP16, FOXA1, YWHAQ, CDKN1B, SPOP, SMARCA1, KLK2, PLPPR5, RBPMS2
Column: 12920_2025_2154_MOESM11_ESM.xlsx-ST1-Unnamed_24

Genes (25): RYBP, MAGOH, KDM6A, NOP16, ERF, TP53, LCE2D, FOXA1, CASZ1, LCE1D, ASPN, LCE1F, GAST, CABP5, SMARCA1, FBXO46, CD68, PTEN, OR51D1, MYL6, H3C8, SPOP, CDKN1B, RBPMS2, SGF29
Column: 12920_2025_2154_MOESM11_ESM.xlsx-ST1-Unnamed_25; 12920_2025_2154_MOESM11_ESM.xlsx-ST2-Unnamed_25

Genes (10): KRAS, TGIF1, FBXW7, PIK3CA, SOX9, NRAS, TP53, SMAD4, APC, B2M
Column: 12920_2025_2154_MOESM11_ESM.xlsx-ST1-Unnamed_27; 12920_2025_2154_MOESM11_ESM.xlsx-ST1-Unnamed_28; 12920_2025_2154_MOESM11_ESM.xlsx-ST2-Unnamed_28

Genes (31): CBY1, MAP3K1, GATA3, ZFP36L1, GPS2, TMEM167A, PIK3CA, KLRC2, FOXA1, CBFB, TAS2R10, RUNX1, ARID1A, ZNF716, TP53, POP5, MAP2K4, CCL4L2, CDKN1B, AKT1, RPL5, RB1, NCOR1, CDH1, PTEN, CTCF, PIK3R1, TRAT1, RPL12, TBX3, H3-3B
Column: 12920_2025_2154_MOESM11_ESM.xlsx-ST2-HFI

Genes (28): SOX9, TGIF1, SMAD4, LCE2B, PIK3CA, APC, PHGR1, PTEN, ACVR2A, B2M, MBD6, HLA-B, RPL22, SMAD2, NOVA1, LARP4B, NRAS, BMPR2, BRAF, ZBTB20, RFX5, CD58, ARID1A, TP53, RNF43, FBXW7, ZFP36L2, KRAS
Column: 12920_2025_2154_MOESM11_ESM.xlsx-ST2-Unnamed_3

Genes (9): PBRM1, TP53, VHL, SETD2, MAX, BAP1, ARID1A, KDM5C, PTEN
Column: 12920_2025_2154_MOESM11_ESM.xlsx-ST2-Unnamed_6

Genes (8): RB1, ARID1A, TP53, BAP1, AXIN1, CTNNB1, ALB, KEAP1
Column: 12920_2025_2154_MOESM11_ESM.xlsx-ST2-Unnamed_9

Genes (22): ATM, RBM10, FERD3L, KRAS, STK11, COL11A1, RB1, MUC7, SMAD4, CBX5, TCEAL5, NF1, EGFR, ARID1A, SLC32A1, B2M, TP53, SMARCA4, KEAP1, MGA, CLEC2B, BRAF
Column: 12920_2025_2154_MOESM11_ESM.xlsx-ST2-Unnamed_12

Genes (19): CDKN2A, ARHGAP33, NFE2L2, RB1, NF1, FAT1, FBXW7, PTEN, SLCO1C1, ARID1A, ACTC1, ZNF716, DEFB112, COL11A1, CUL3, TP53, KEAP1, SAGE1, RASA1
Column: 12920_2025_2154_MOESM11_ESM.xlsx-ST2-Unnamed_15

Genes (22): KCNAB1, GAST, FBXO46, RBPMS2, APC, LHFPL7, PLPPR5, CDKN1B, OR51D1, ZMYM3, FOXA1, YWHAQ, TP53, SPOP, PTEN, RYBP, CRISP2, CXCL9, HHEX, ASPN, KDM6A, ZFHX3
Column: 12920_2025_2154_MOESM11_ESM.xlsx-ST2-Unnamed_24

Genes (8): SMAD4, APC, KRAS, SOX9, FBXW7, B2M, NRAS, TP53
Column: 12920_2025_2154_MOESM11_ESM.xlsx-ST2-Unnamed_27

Genes (11): BARD1, PALB2, CHEK2, FEN1, POLQ, BRIP1, APOBEC3B, BRCA2, RB1, BRCA1, TP53
Column: 12920_2025_2154_MOESM11_ESM.xlsx-ST3-COSMIC_v90_genes_with_known_germline_associations_with_tissues_corresponding_for_the_cancer_types

Genes (10): MLH1, MSH6, PMS1, MUTYH, POLE, TGFBR2, PMS2, APC, MSH2, AXIN2
Column: 12920_2025_2154_MOESM11_ESM.xlsx-ST3-Unnamed_1; 12920_2025_2154_MOESM11_ESM.xlsx-ST3-Unnamed_9

Genes (7): FLCN, FH, VHL, TMEM127, TSC1, TSC2, MET
Column: 12920_2025_2154_MOESM11_ESM.xlsx-ST3-Unnamed_2

Genes (9): MLH1, BRCA1, PMS1, BRCA2, MSH6, MSH2, STK11, PMS2, BARD1
Column: 12920_2025_2154_MOESM11_ESM.xlsx-ST3-Unnamed_6

Genes (7): APC, MEN1, BRCA2, STK11, CDH10, CDKN2A, FAT1
Column: 12920_2025_2154_MOESM11_ESM.xlsx-ST3-Unnamed_7

Paper: PMC12082885
